Paper: PMC12686172
Gene lists read by software from the paper's tables and supplementary files (Rummagene). Names were converted to human gene symbols, whatever the organism studied; row order is not kept.

Column: tcr-14-11-7824.nxml-Table_1-Gene
Genes (7): BEND5, CD24, PDLIM4, PGK1, POP1, PRDX1, TNN
